Paper: PMC13658007
Gene lists read by software from the paper's tables and supplementary files (Rummagene). Names were converted to human gene symbols, whatever the organism studied; row order is not kept.

Column: v1.xml-Table_1-Gene_s
Genes (43): SPIB, TCIRG1, SLITRK6, SYK, POU5F1B, TP63, USP8, CIITA, GRIK1, YLPM1, BCL2, PTGER4, RHOH, PRDM11, BCL2L14, SNX13, RPRD2, RASGRP3, GRB2, ADAMTS6, TNFRSF13B, RIN3, TRA2A, IRF8, SHANK3, PLCG2, RAB21, ZBTB7A, IL7R, LAPTM5, RALGAPA2, OCEL1, HIVEP2, UNC5A, TRAF1, POU3F1, LATS1, HHEX, DUSP5, WWOX, CARD11, GRAMD1B, BMF

Column: v1.xml-Table_1-Nearest_gene
Genes (78): POU2AF1, DKKL1, ADAMTS6, SNX13, ACTRT3, TRA2A, FARP2, SLITRK6, KIF11, NXPE1, RHOH, BCAP29, LYN, GRB2, SYK, UNC5A, UBE2L3, SPIB, TBL1XR1, POU5F1B, PRDM11, RIN3, RALGAPA2, CCDC88A, UBA6, TNFRSF13B, KLF6, MBNL1, USP8, FRMD5, GSDMB, BMF, PAX5, CPLX3, LATS1, TBC1D16, SLC35G2, EIF2AK3, NIBAN3, BCL2L14, LAPTM5, WWOX, CARD11, TCIRG1, TTC33, SHANK3, GOLPH3L, ABHD6, GRAMD1B, FBRSL1, IFITM2, ZBTB7A, SP140, GRIK1, DERL3, IL7R, BCL2, TRAF1, PLCG2, HIVEP2, TSEN2, POU3F1, JDP2, TSLIG3A, RPRD2, ZNF652, RAB21, CD79B, SCYL3, PTPRJ, TP63, KLF2, CIITA, DUSP5, TLR1, CLASRP, IRF8, NFKB1

Column: v1.xml-Table_1-Missense_gene
Genes (8): RASGRP3, EIF2AK3, USP8, SHANK3, DERL3, TRAF1, TCIRG1, NIBAN3

Column: 41435_2026_408_MOESM2_ESM.xlsx-IgG_lead_SNPs_ST5-Gene_s
Genes (9): AFF3, UNC5A, ASGR1, RALGAPA2, ADAMTS6, PRDM11, TNFRSF13B, LATS1, HHEX

Column: 41435_2026_408_MOESM2_ESM.xlsx-IgG_lead_SNPs_ST5-Nearest_gene
Genes (14): ADAMTS6, PRDM11, GSDMB, ASGR1, TRAF3, ABHD6, GCKR, AFF3, LATS1, RALGAPA2, UNC5A, TNFRSF13B, KIF11, FCGR3B

Column: 41435_2026_408_MOESM2_ESM.xlsx-IgM_lead_SNPs_ST6-Gene_s
Genes (51): NCK2, PLCG2, RHOH, DUSP5, ACOXL, LPP, RIN3, GRIK1, ID3, IRF8, DAPP1, ZNF608, GLRX5, JADE2, EGR3, BCL2, SYK, DUSP10, MCTP2, OCEL1, SLITRK6, TRA2A, TNFSF4, CD72, PRKCD, TNFAIP3, HIVEP2, YLPM1, CIITA, PRKD1, ABI1, CXCR5, TCF4, SIGLEC1, C1QA, MYC, LAPTM5, RAB21, CMTM7, RNF168, TNFRSF13B, SHANK3, EXOC2, CARD11, RUNX1, GRAMD1B, RPRD2, BACH2, TCIRG1, NFKBIZ, USP8

Column: 41435_2026_408_MOESM2_ESM.xlsx-IgM_lead_SNPs_ST6-Nearest_gene
Genes (82): FBRS, NXPE1, LAPTM5, CIITA, TRA2A, DUSP5, NCK2, CPLX3, MEF2C, TNFSF12, LPP, TNFAIP3, CLCN5, ZNF608, EGR3, EXOC2, IQGAP1, BANK1, BACH2, RPRD2, KLF2, SYK, DUSP10, CMTM7, BCAP29, CARD11, MYCBP, PAPOLG, POU2AF1, RAB21, USP8, JADE2, JDP2, RUNX3, ZPLD1, TESK2, ELL2, ABI1, CD72, DAPP1, RUNX1, MBNL1, TCF4, RIN3, SLC35G2, KLF6, BCL2, IRF8, DKKL1, LYN, SIGLEC1, PLCG2, GRAMD1B, TCIRG1, IKZF1, SLC9B2, RHOH, PRKCD, NIBAN3, FAS, TNFRSF13B, PRKD1, HIVEP2, SLITRK6, GLRX5, PTPN22, MYC, CXCR5, MCTP2, UBA6, CCDC88A, ZPBP2, ODF1, ACOXL, SLAMF7, TNFSF4, ID3, GRIK1, SHANK3, FARP2, RNF168, PAX5

Column: 41435_2026_408_MOESM2_ESM.xlsx-IgM_lead_SNPs_ST6-Missense_gene
Genes (5): TCIRG1, NIBAN3, USP8, SHANK3, PTPN22

Column: 41435_2026_408_MOESM2_ESM.xlsx-IgA_lead_SNPs_ST7-Gene_s
Genes (43): ATG5, TRAF3, SNX13, LITAF, FCGR2C, CBLN1, IL7R, RASGRP3, CD40LG, HIVEP2, GRAMD1B, UBR3, TCF7L2, BMF, USP28, C1QA, BCL2L14, IL2RA, INPP5D, USP34, DYSF, POU2AF1, SYK, ST3GAL1, CLIC5, RHOH, ZBTB7A, WWOX, TNFSF8, GPATCH2, TNFRSF13B, ANKRD55, PTGER4, TP63, HDAC7, GRB2, IKZF1, MTREX, TRAF1, POU3F1, OVOL1, POU5F1B, SPIB

Column: 41435_2026_408_MOESM2_ESM.xlsx-IgA_lead_SNPs_ST7-Nearest_gene
Genes (76): TBC1D16, LTBR, ZP3, GRAMD1B, TNFSF13, EIF2AK3, SCYL3, HDAC7, UBE2L3, SRCAP, FADS1, FCGR2C, ST3GAL1, GPATCH2, TBL1XR1, POU5F1B, GSDMB, BCL2L14, ZNF652, POU2AF1, CD79B, TRAF1, CLASRP, OVOL1, ANKRD55, HTR3B, RHOH, LITAF, ZBTB7A, PPP1CC, FRMD5, C1GALT1C1, DYSF, IL2RA, ATG5, TNFSF4, TSEN2, SNX13, IRF5, PLPP1, CD40LG, SYK, CLIC5, KIF21B, TTC33, IKZF1, GRB2, SPIB, IFITM2, CBLN1, REL, INPP5D, TP63, POU3F1, ANAPC1, RUNX3, TSLIG3A, PTPRJ, DERL3, TNFSF8, WWOX, TCF7L2, IL7R, NFKB1, UBR3, GOLPH3L, TRAF3, TNFRSF13B, ELL2, TLR1, HIVEP2, HORMAD2, ACTRT3, BMF, SP140, FBRSL1

Column: 41435_2026_408_MOESM2_ESM.xlsx-IgA_lead_SNPs_ST7-Missense_gene
Genes (7): TNFSF13, EIF2AK3, INPP5D, DERL3, TRAF1, C1GALT1C1, RASGRP3

Column: 41435_2026_408_MOESM2_ESM.xlsx-Ig_coloc_results_ST11-Genes_for_first_lead_SNP
Genes (16): RHOH, FCGR2C, TNFRSF13B, USP34, POU2AF1, GRAMD1B, LITAF, HIVEP2, TRAF3, POU5F1B, IKZF1, C1QA, SYK, USP28, ASGR1, POU3F1

Column: 41435_2026_408_MOESM2_ESM.xlsx-Ig-non_Ig_coloc_results_ST12-genes
Genes (75): ATG5, BACH2, PTGER4, POU2AF1, RALGAPA2, LPP, IL2RA, MYC, TNFAIP3, HIVEP2, RPRD2, ST3GAL1, EXOC2, TNFSF8, SPIB, IRF8, SNX13, TRA2A, RUNX1, USP28, FCGR2C, GRAMD1B, LATS1, BCL2, YLPM1, POU3F1, TRAF3, JADE2, SHANK3, ASGR1, ZBTB7A, AFF3, ABI1, CD72, RNF168, BMF, TRAF1, HDAC7, MTREX, OVOL1, BCL2L14, PRKCD, IL7R, UNC5A, RIN3, EGR3, UBR3, LITAF, TNFRSF13B, USP34, TP63, ZNF608, HHEX, POU5F1B, RHOH, SYK, USP8, DAPP1, CARD11, ANKRD55, IKZF1, CIITA, ACOXL, CLIC5, ID3, TNFSF4, DUSP5, C1QA, INPP5D, SIGLEC1, CXCR5, DYSF, GRB2, NFKBIZ, OCEL1

Column: 41435_2026_408_MOESM2_ESM.xlsx-IEIs_ST14-IEI_gene
Genes (51): TNFRSF13B, TP53, PAX5, LYN, MECOM, FCGR3A, SP110, TNFRSF1A, IRF7, DNASE1L3, CD79B, TRAF3, RELB, RHOH, RNASEH2C, IL7R, POLD1, CIITA, SYK, BACH2, POU2AF1, TCIRG1, FAS, IL2RA, DCLRE1B, SLC37A4, RNF168, IRF4, RELA, REL, SMARCD2, TNFAIP3, IKZF3, C5, TNFSF13, CARD11, CD27, FOXI3, TNFSF12, POLE, UNC93B1, ERN1, WRAP53, IKZF1, IL6ST, PLCG2, IRF8, PRKCD, FLT3LG, NFKB1, FCHO1
